Paper: PMC4442013
Source: Rummagene, which extracts columns of genes from supplementary tables. Genes are given as human symbols even where the study used another organism, and not in the table's order.

Column: BMRI2015-432012.nxml--Gene_symbol
Caption: disease genes of both PD and HD based on the mean shortest path calculation (**Table 1**)  Predicted enzyme-coding genes with top 10 closest mean shortest paths to known disease genesALDOAPFKMGOT2ALDH2HADHBC-1-Tetrahydrofolate synthase, cytoplasmicALDH9A1INPPL1ECHS1OGDHGPIIMPDH2GLASerine palmitoyltransferase 1AK1EHHADHPOLE3DCK
Genes (16): POLE3 HADHB ALDOA PFKM GOT2 ALDH2 ALDH9A1 DCK IMPDH2 INPPL1 GPI GLA AK1 OGDH EHHADH ECHS1
